Paper: PMC12721120
Source: Rummagene, which extracts columns of genes from supplementary tables. Genes are given as human symbols even where the study used another organism, and not in the table's order.

Column: peerj-13-20468-s004.xlsx-Sheet1-Unnamed_7
Genes (819): AASS ABCA8 ABCC3 ABCC4 ACADSB ACKR1 ACKR4 ACOX2 ACSL4 ACSM5 ACTA2 ACTB ACTN1 ACTR3 ADA ADAM10 ADAMDEC1 ADAMTSL3 ADCY1 ADGRF5 ADGRG2 ADGRG6 ADH1B ADIRF ADM ADRA2A ADRB2 AEBP1 AFM AGR2 AGXT AHNAK2 AHR AIM2 AK4 AKR1B10 ALB ALDH18A1 ALDH1A1 ALDH1A3 ALDH3A2 ALDH8A1 ALDOB ANGPTL3 ANKRD28 ANXA1 ANXA2 ANXA3 ANXA4 AOC1 AP2A2 APBB2 APLNR APLP1 APOBEC3B APOBEC3G APOC1 APOC3 APOD APOH APOLD1 APOM ARF5 ARHGAP28 ARHGAP45 ARHGDIB ARL4C ARL6IP5 ARPC1B ARPC3 ARSF ASB9 ASNS ASPA AVPI1 B3GALT2 B4GALT5 B4GAT1 BAG5 BASP1 BCAR3 BCL10 BCL11B BCLAF1 BCR BHLHE41 BHMT BICC1 BID BIRC3 BLNK BMP7 BUB3 BZW2 C11orf71 C14orf132 C1QA C1QB C1RL C1S C1orf21 C2 C3 C3AR1 C7 CA10 CALB1 CALM1 CAPG CAPN6 CARMIL1 CASP1 CASP3 CASP4 CASP6 CBX7 CCL19 CCL2 CCL5 CCL8 CCNB1 CCR2 CCR5 CCR7 CCSER2 CD14 CD163 CD1C CD1D CD2 CD209 CD24 CD27 CD28 CD300A CD36 CD38 CD3D CD44 CD47 CD48 CD52 CD53 CD69 CD74 CD83 CD8A CD9 CDC14A CDC20 CDCP1 CDH10 CDH13 CDH3 CDH6 CEL CEMIP CENPU CES2 CETP CFAP45 CFB CFD CFH CFI CH25H CHI3L2 CHL1 CHST15 CIDEB CKLF CLC CLDN4 CLDN8 CLEC10A CLEC2B CLEC4A CLEC7A CLIP3 CLU COL14A1 COL15A1 COL16A1 COL1A1 COL1A2 COL3A1 COL4A1 COL4A3 COL4A5 COL5A2 COL6A3 COLGALT2 COMP CORO1A CPA3 CPVL CRHBP CRIP1 CRISPLD2 CRTAM CSF1R CSF2RB CSGALNACT1 CSPP1 CSRP1 CST6 CSTA CTNNB1 CTNNBIP1 CTSA CTSB CTSD CTSG CTSK CTSS CTSV CX3CR1 CXCL1 CXCL13 CXCL6 CXCL8 CXCL9 CXCR3 CXCR4 CXCR6 CYB5R4 CYFIP2 CYP24A1 CYP26B1 CYP27B1 CYP46A1 CYP4F12 CYP4F3 CYTIP DACH1 DACT1 DCBLD2 DCK DCLK1 DCXR DDN DERL1 DHCR24 DHRS3 DHRS9 DIP2C DKK3 DNMT3L DOCK2 DOK5 DPP6 DSE DUSP1 DYRK2 ECPAS ECT2 EDNRB EEF1AKMT3 EFHD1 EGF EGLN3 ELOVL4 ELOVL6 ENAH ENO1 EPB41L5 ERAP1 ERVMER34-1 ESM1 ESPL1 ESRRG ETNPPL EVI2A EVI2B EXPH5 EZH2 F11 F12 F5 FAM110B FAS FBLN5 FBP1 FBXL7 FBXO21 FCER1A FCER1G FCGR2A FCGR2B FCGR3B FCMR FCN1 FCN3 FGF9 FGG FGL2 FHL2 FILIP1L FKBP11 FKBP1A FLI1 FMO3 FMO4 FMO5 FMOD FN1 FOLR2 FOSB FOXC1 FOXO4 FRMD1 FSTL1 FTCD FUT3 FXR1 FXYD5 FZD1 FZD6 G0S2 GABRP GAD1 GADD45A GADD45B GADD45G GALC GALNT2 GALNT7 GBP2 GC GCNT3 GDI2 GHR GINS1 GLOD4 GLYAT GMFG GPC4 GPC5 GPM6A GPR171 GPR18 GPR183 GPR65 GPX1 GRIK2 GUCY1A1 GUCY1B1 GZMA GZMB GZMK HABP2 HAO2 HBB HBD HBEGF HCAR3 HCLS1 HDAC9 HGF HLA-B HLA-C HLA-DMA HLA-DMB HLA-DPA1 HLA-DPB1 HLA-DQA1 HLA-DRA HLA-F HMOX1 HNRNPAB HNRNPH1 HOMER3 HOPX HPGD HPGDS HRG HRH1 HS3ST3A1 HTR2B HYAL1 ICAM3 IDO1 IFI16 IFI35 IFITM1 IGF1 IGFBP1 IGFBP5 IGFBP6 IGFLR1 IGSF6 IL10RA IL32 IL33 IL33R IL7 IL7R ILF2 ILF3 IMPDH2 IQGAP2 IRF1 IRF8 ISG20 ITGA8 ITGB2 ITGB5 ITGB8 ITIH5 ITM2C JAK1 JAKMIP2 JCHAIN JHY JPT1 KANK3 KATNB1 KBTBD11 KCNJ8 KCNN2 KDELR2 KDR KIRREL1 KL KLF7 KLHL21 KLHL3 KLK1 KLK7 KLRB1 KMO KNG1 KRT19 KRT7 KRT8 KYAT1 LAMA4 LAMC2 LAMP3 LAPTM4A LAPTM5 LCN2 LCP2 LDLRAD4 LGSN LIMA1 LIMS2 LIPG LPAR1 LPCAT1 LPGAT1 LPIN2 LPL LPXN LTB LTF LTK LUM LY86 LY96 LYN LYPD1 LYZ M6PR MAGI2 MAN2B1 MAOA MAP4K1 MAP4K4 MARCKSL1 MCAM MCUB MCUR1 MELK MET METTL1 MGP MICAL1 MICALL2 MID1 MKRN1 MMD MME MMP7 MMP9 MNDA MNS1 MOXD1 MPDZ MRC1 MS4A4A MS4A6A MSN MT1G MTTP MTX2 MUC1 MVP MXI1 MXRA5 MXRA8 MYC MYDGF MYH8 MYOF MYOZ1 MYOZ2 MZB1 NAA15 NBN NCF2 NCK1 NCOR2 NDUFA10 NEBL NECTIN2 NELL1 NES NEU1 NFKBIE NINJ2 NLGN4X NLK NLRP3 NMI NNMT NPHS1 NPR3 NRIP2 NT5DC2 NTNG1 NUTF2 NXF3 OGDH OLFM4 OLFML2A OLFML3 OSBPL3 P2RY13 P2RY14 P3H2 PAFAH1B3 PAMR1 PC PCDH9 PCLAF PDGFRA PDIA6 PDLIM1 PDLIM2 PDZD2 PEG3 PFN1 PGCKA1 PGK1 PHYHIP PID1 PIPOX PLA2G4A PLAC8 PLCB4 PLCG2 PLCL1 PLEKHA1 PLK2 PLOD2 PLPP2 PLS1 PLSCR1 PNOC POSTN POU2AF1 PPIB PPIC PPL PRKCB PRKD2 PRKX PROC PROCR PROM1 PRRC1 PSAP PSMB10 PSMB8 PSMB9 PSTPIP2 PTGDS PTP4A2 PTPN3 PTPRB PTPRC PTPRD PTPRE PXDN PYCARD QPCT RAB27A RAB5C RABL3 RALYL RAP2B RAPGEF4 RARRES1 RASGRP1 RASGRP3 RASSF2 RB1 RBBP4 RBP4 RCN1 REG1A RFTN1 RGS1 RGS4 RGS7 RHOA RHOH RIDA RIPOR1 RNASE1 RNASE6 RNF130 RNF186 RNF220 RPAP3 RPL8 RPS3 RPS5 RPS6 RPS6KA1 RRM2 RTN1 RTN3 RUBCNL RUNX3 S100A4 SACS SALL1 SAMHD1 SAMSN1 SASH3 SEC24D SEL1L3 SELENOT SELL SELPLG SERPINA3 SERPINA6 SERPINE2 SERPINF1 SERPINH1 SETBP1 SETX SFRP1 SFRP4 SH2D1A SH3YL1 SKAP2 SLA SLAMF1 SLAMF7 SLC14A1 SLC16A7 SLC19A2 SLC1A3 SLC22A4 SLC26A4 SLC31A2 SLC35D2 SLC35F2 SLC38A1 SLC38A4 SLC44A4 SLC46A3 SLC5A3 SLK SLPI SNF8 SNX10 SNX2 SOAT1 SOBP SORBS2 SORD SOWAHC SOX4 SPACA9 SPARC SPATS2 SPOCK2 SPON1 SPOP SPP1 SPTAN1 SRGN SRPX SST ST14 ST3GAL1 ST3GAL5 STAB1 STAT1 STK10 STK17A STK26 STK39 STN1 STT3A SVEP1 SYK TAC1 TACC2 TAF15 TAGLN TAGLN2 TAL1 TAP1 TBL1XR1 TBXA2R TCEAL2 TCF15 TCIRG1 TDO2 TES TESC TFPI2 TGFBI TGFBR3 TGM2 THBS2 THEMIS2 THSD7A THY1 TIMP1 TIPARP TKT TLN2 TLR1 TLR2 TLR7 TM7SF3 TMEM123 TMEM243 TMEM248 TMPRSS4 TMSB10 TMSB4X TNC TNFAIP6 TNFAIP8 TNFRSF17 TNFRSF1B TNFSF15 TNMD TNNC1 TNNI1 TNNT2 TNS2 TPBG TPD52L1 TPM1 TPPP3 TRAF3IP3 TRIL TRIM16 TRIM22 TRMT2B TSPAN1 TSPAN13 TSPAN2 TSPO TTC39A TTF2 TUBA1A TUBA1B TUBA1C TYMP TYROBP TYRP1 UBE2J1 UMOD UPB1 UPK1B UPP1 USO1 VAV1 VCAM1 VCAN VDAC1 VEGFA VIM VSIG4 VTCN1 VWF WFDC2 WIPF1 WIPI1 WNT10B WNT2B XBP1 XPA XPNPEP1 XPNPEP2 XRCC5 YWHAH ZBTB10 ZBTB16 ZEB2 ZGPAT ZNF124 ZNF217 ZNF264 ZNF331 ZNF415 ZNF580 ZNF652 ZNF804A ZNF91

Column: peerj-13-20468-s005.xlsx-DE_CMG_exp_39-Supplementary_Table_S3_The_expression_levels_of_the_DE-CMGs_in_GSE30122
Genes (39): AASS ADA ADH1B AGXT AHR ALB ALDH18A1 ALDH1A1 ALDH3A2 AOC1 APOC3 BHMT C3 CASP3 CCL2 CD36 CETP CXCL8 CYP27B1 F5 FMO3 GPX1 HBB HMOX1 IGF1 IGFBP1 LIPG LPL MAOA MTTP NEU1 OGDH PGK1 PLA2G4A RBP4 SERPINA3 SLC31A2 TKT VEGFA
